Paper: PMC4225469
Source: Rummagene, which extracts columns of genes from supplementary tables. Genes are given as human symbols even where the study used another organism, and not in the table's order.

Column: acel0012-0988-SD9.docx-0-Gene_symbol
Caption: Table S5 Categorization of the 130 differentially expressed genes in the microarray
Genes (40): ACAP2 ADM ALDH1A1 AMELX AMPH ARID5B CCN5 CHST1 CLDN23 CLEC2B CPEB3 CYTL1 EFHD1 EPB41L4B EPHB2 EPHB4 FSTL3 GATA6 GREB1L GSC GSTM1 GSTM5 HMCN1 HS6ST2 LDB2 LMOD3 MDC1 MEOX1 MYPN NGEF NMU OLR1 PSG1 PSG4 PSG7 SV2A SYK TACSTD2 ZIC1 ZNF185

Column: acel0012-0988-SD6.docx-0-Surface_antigens
Caption: Table S2 FACS analysis of MSC- and hematopoietic-related surface markers in TSPC
Genes (5): CD19 CD34 NT5E PTPRC THY1
